Gene lists read by software from the paper's tables and supplementary files (Rummagene). Names were converted to human gene symbols, whatever the organism studied; row order is not kept.

Genes (5): CA12, CYP1B1, MMP14, ROCK1, FLT1
Column: 41598_2025_Article_34583.nxml-Table_3-Protein

Paper: PMC12867990
